Paper: PMC9408468
Gene lists read by software from the paper's tables and supplementary files (Rummagene). Names were converted to human gene symbols, whatever the organism studied; row order is not kept.

Column: ijerph-19-10205.nxml--Station
Caption: Zn, As, Cd and Pb in sediments from Northern Beibu Gulf are summarized in **Table 1**  Heavy metal concentrations (mg/kg, dry weight) and total organic carbon (TOC, %) in sediments of the northern Beibu GulfS1S2S3S4S5S6S7S8S9S10S11S12S13S14S15S16S17S18S19S20S21S22S23S24S25S26S27S28S29S30RangeMean
Genes (18): FAU, PSMD1, RPS13, RPS15, RPS16, RPS17, RPS18, RPS19, RPS20, RPS21, RPS23, RPS24, RPS25, RPS26, RPS27, RPS28, RPS29, RPS5
